Paper: PMC7705250
Gene lists read by software from the paper's tables and supplementary files (Rummagene). Names were converted to human gene symbols, whatever the organism studied; row order is not kept.

Column: Table_8.XLSX-Correlation_OS-Supplementary_Table_S8_Correlation_between_OS-related_DEAS_and_SFs; Table_8.XLSX-Correlation_p_value_OS-Supplementary_Table_S8_Correlation_p_value_between_OS-related_DEAS_and_SFs; Table_7.XLSX-DEAS-Supplementary_Table_S8_The_detailed_information_of_the_detected_differently_expressed_SF
Caption: in STAD. The detail of the detected differently expressed splicing factors is listed in **Supplementary Table S8**  Click here for additional data file
Genes (36): DAZAP1 ELAVL1 ELAVL3 ELAVL4 ESRP1 ESRP2 FMR1 FUS HNRNPA0 HNRNPA1 HNRNPA2B1 HNRNPA3 HNRNPD HNRNPF HNRNPH1 HNRNPM HNRNPU KHDRBS1 KHDRBS2 KHSRP MBNL1 NOVA1 PCBP1 PTBP1 PTBP2 QKI RBFOX2 RBM25 RBMX SF3B1 SFPQ SRRM1 SYNCRIP TARDBP TIA1 ZRANB2

Column: Table_8.XLSX-Correlation_DFS-Supplementary_Table_S8_Correlation_between_DFS-related_DEAS_and_SFs; Table_8.XLSX-Correlation_p_value_DFS-Supplementary_Table_S9_Correlation_p_value_between_DFS-related_DEAS_and_SFs
Caption: in STAD. The detail of the detected differently expressed splicing factors is listed in **Supplementary Table S8**  Click here for additional data file
Genes (34): DAZAP1 ELAVL1 ELAVL3 ELAVL4 ESRP1 ESRP2 FMR1 FUS HNRNPA0 HNRNPA1 HNRNPA2B1 HNRNPA3 HNRNPF HNRNPH1 HNRNPM HNRNPU KHDRBS1 KHDRBS2 KHSRP MBNL1 NOVA1 PCBP1 PTBP1 PTBP2 QKI RBFOX2 RBM25 SF3B1 SFPQ SRRM1 SYNCRIP TARDBP TIA1 ZRANB2

Column: Table_9.XLSX-Sheet2-DEAS_gene_in_our_study
Caption: splicing regulatory network was built using the significant correlations (|R|>0.1; t-test, p < 0.05; **Supplementary Table S9**)  Click here for additional data file
Genes (517): ABCA2 ABCD4 ACAA1 ACSL5 ADAMTS12 ADAMTS2 ADAMTS4 ADGRG1 ADNP ADRA1A ADSS1 AFMID AJAP1 AKAP17A AKR1C2 AKT1 ALDH3A1 ALS2 ALS2CL ANGEL1 ANGPT1 ANK3 ANKFY1 ANKMY1 AP4M1 APBB1 APOLD1 APPL2 ARAP1 ARHGAP22 ARHGAP28 ARHGAP6 ARHGAP8 ARHGEF3 ARHGEF4 ARHGEF9 ARID5B ARMCX5 ARSL ASTN2 ATOSB ATP5F1A BCAS3 BCLAF3 BCS1L BIN1 BKGD BNIP3 BRSK1 BSDC1 BTD C19orf12 C19orf25 C1orf122 C20orf96 C2CD5 C8orf34 CAB39L CACNA1D CACNA2D4 CACNB3 CALCOCO1 CALCOCO2 CAMK2G CAMKK2 CAMTA2 CARD19 CCDC141 CCDC40 CCDC82 CCDC92 CCL14 CCSER1 CD44 CD55 CD80 CD86 CDCA3 CDH23 CDHR3 CDK10 CDK18 CDK6 CDKN2B CDYL CEACAM1 CERS5 CFAP20DC CFAP91 CHCHD3 CHEK1 CHMP7 CHN1 CHN2 CHORDC1 CHTF8 CLASP2 CLBA1 CLEC2B CLIC5 CMC4 CNKSR1 COASY COL12A1 COL18A1 COL6A3 COPS7A CPEB3 CSF2RA CSTF3 CTBP1 CXCL12 CXCR6 CYP3A5 CYRIB CYTH3 DAB2IP DAG1 DAPK2 DCLRE1C DCTD DCTN6 DDHD2 DECR1 DECR2 DENND1A DENND3 DHRS1 DLEU7 DMKN DMPK DNAAF9 DNAJC12 DNMBP DNMT3A DOK1 DOK4 DPYSL2 DTNA DUSP14 DYSF E2F5 ECHDC2 EHBP1L1 ELMO1 ELMOD3 EOLA1 EPB41 EPB41L2 EPS15L1 EPS8L1 ERCC8 ERN2 ERO1B ERRFI1 ESR1 ESRRA ETFB ETV1 EXOSC9 EXPH5 EXTL3 EZH2 FAH FAM221A FANCM FAR1 FBLN2 FBXW7 FDPS FGD4 FHL2 FLAD1 FLCN FLNA FNTA FPGT-TNNI3K FXYD3 GABARAP GAD1 GALK1 GAS7 GATD1 GCHFR GCNT3 GET4 GGA2 GGA3 GGPS1 GJC1 GK GLIPR1L2 GLUL GNAI2 GOLGA8B GOPC GORASP1 GPHN GPR161 GRAMD1C GRIK2 GRIN1 GTF2IRD1 HARS1 HDAC9 HEPH HEXB HGF HMOX2 HNF4A HOXA10 HOXB3 HOXC6 HPS4 HYAL1 HYLS1 ICA1L ICAM2 IDUA IL11RA IL1RN INHBA IP6K2 ISLR ITGA7 ITGB4 ITPRID2 JADE2 JADE3 KCNAB2 KCNE3 KCNK9 KCNMB3 KDM4C KHDC1 KIAA0513 KIAA1217 KIF12 KIF21A KLF3 KLHDC2 KMT2C LAMA3 LAS1L LBX2 LDLRAD4 LETMD1 LIMS1 LMF1 LMO7 LPAR2 LRRC32 LRRFIP1 LYRM1 LYSMD4 LZTS3 MACF1 MACROD2 MAGI3 MAN1C1 MAP2K6 MAP3K12 MAP3K8 MARK3 MBP ME3 MED11 MEIS1 MELTF MIA2 MICAL3 MLLT3 MROH6 MRPL2 MRPL22 MRPL48 MT1H MTCL1 MTFR1L MTMR1 MTOR MYO18A NADSYN1 NAT1 NAXD NBPF11 NDRG2 NDUFA3 NECAB3 NEDD4 NEK2 NEMF NFATC2IP NFATC4 NFRKB NHS NIM1K NOL8 NPDC1 NPNT NRXN3 NSFL1C NTM NTMT1 NUBP2 NUDT6 NUP50 NUP85 OS9 OSBPL1A OSBPL5 OSR2 OXR1 P2RY6 PALM2AKAP2 PANK1 PAPSS2 PAQR4 PCDHA9 PCED1A PCNA PCYOX1 PDE8B PDLIM5 PDLIM7 PDP1 PEDS1 PFKP PGCKA1 PHF19 PHLPP2 PI4KA PID1 PKIB PKM PKP4 PLEKHA1 PLEKHB2 PLEKHG5 PLS3 PNKD PNKP POLL POLR2J3 PPM1M PPP1R1A PPP6R2 PRDM10 PRKAB1 PRKAR1B PRKD2 PRR5 PSAP PSMC5 PSMD3 PSMG4 PTPN3 PXYLP1 RAD51D RAPGEF1 RARB RBM26 RBM39 RCC2 RHNO1 RIC8B RNASEL RNF128 RNF43 RPL18A RPL26 RPL28 RPS15 RPS2 RPS21 RPS3A RPS6 RPS6KA2 RPS9 RPUSD1 RTKN RTN1 RUMY1 RUVBL2 S100A4 SAMD4B SAR1B SCAMP5 SCHIP1 SCP2 SEC31A SERPINB6 SFI1 SFMBT1 SGK2 SH2B1 SH3BP2 SH3KBP1 SHH SHROOM1 SIDT2 SIPA1L2 SLC13A3 SLC15A4 SLC20A2 SLC25A16 SLC25A29 SLC2A11 SLC38A1 SLC4A2 SLC4A7 SLC66A2 SLC8B1 SMAD6 SMARCD3 SMIM7 SNX11 SOCS7 SPATA20 SPOP SPTB SPTBN1 SRSF11 ST3GAL3 ST3GAL4 STAMBPL1 SULT1C2 SUOX SUPT4H1 SVIL SYBU SYMPK SYNE3 SYNGR3 SYP SYT17 SYT8 SYTL2 TAFA5 TAOK3 TBC1D1 TBC1D17 TCF7L2 TEAD1 TEDC1 TEF TEX9 TGFBR3 TGIF1 TINAGL1 TLE2 TMEM108 TMEM14B TMEM151B TMEM168 TMEM184A TMEM184B TMEM25 TMPRSS13 TMSB15B TNC TNFRSF10C TNFRSF18 TNIK TNKS TNPO2 TNS1 TOM1L2 TPM4 TRAIP TRIM36 TRIM73 TRPV3 TTC12 TTC8 TTLL12 TTYH2 TUFT1 TVP23B TXNL4A UBTF UGT1A1 ULK1 UNKL URGCP USP35 VCL VKORC1 VPS8 VPS9D1 WIZ WNT2B ZC3H7A ZCCHC9 ZNF160 ZNF195 ZNF239 ZNF276 ZNF324 ZNF329 ZNF331 ZNF333 ZNF438 ZNF548 ZNF585A ZNF606 ZNF607 ZNF671 ZNF707 ZNF76 ZNF771 ZNF791 ZNF813 ZNF85 ZNF875 ZNG1E ZSCAN20

Column: Table_6.XLS-Sheet3-Unnamed_1
Caption: on the clinicopathological features and outcomes in the TCGA GC cohort. As showed in **Supplementary Table S6**  Click here for additional data file
Genes (67): CELF1 CELF2 DAZAP1 ELAVL1 ELAVL2 ELAVL3 ELAVL4 ESRP1 ESRP2 FMR1 FUS HNRNPA0 HNRNPA1 HNRNPA2B1 HNRNPA3 HNRNPC HNRNPD HNRNPDL HNRNPF HNRNPH1 HNRNPH2 HNRNPH3 HNRNPK HNRNPL HNRNPLL HNRNPM HNRNPU KHDRBS1 KHDRBS2 KHDRBS3 KHSRP MBNL1 NOVA1 NOVA2 PCBP1 PCBP2 PTBP1 PTBP2 QKI RBFOX1 RBFOX2 RBM25 RBM4 RBM5 RBMX SF1 SF3B1 SFPQ SRRM1 SRSF1 SRSF10 SRSF11 SRSF2 SRSF3 SRSF4 SRSF5 SRSF6 SRSF7 SRSF9 SYNCRIP TARDBP TIA1 TIAL1 TRA2A TRA2B YBX1 ZRANB2
